Paper: PMC13628698
Source: Rummagene, which extracts columns of genes from supplementary tables. Genes are given as human symbols even where the study used another organism, and not in the table's order.

Column: v1.xml-Table_1-Gene_Human
Genes (17): GPX4, TPM3, PHGDH, CAT, IGF2, PSAP, CTSD, HCFC1, HSPA9, GALNS, MAP2K2, MYO1C, HAPLN1, SRP19, FH, RPS23, SYNJ2

Column: CBIN-50-0-s002.xlsx-1D-Deafness_loci
Genes (14): PNPT1, PRPS1, RDX, TJP2, COL9A1, CRYM, TRIOBP, COL9A2, COL2A1, EPS8L2, TNC, KARS1, MYH9, HSD17B4

Column: CBIN-50-0-s001.xlsx-2D-Gene_Human_ortholog
Genes (14): CHMP5, PRRC1, RPL4, TPM3, IAH1, OGDH, GPX4, ALDH7A1, LSM2, CIRBP, HSPA9, DBNL, OLA1, NUDCD3

Column: CBIN-50-0-s001.xlsx-2E-Human_Phenotype_Monarch_and_Disease
Genes (13): PSAP, TPM3, IGF2, GPX4, GALNS, PHGDH, HCFC1, FH, HSPA9, RPS23, CTSD, MAP2K2, CAT

Column: CBIN-50-0-s001.xlsx-2F-Gene_Human_ortholog
Genes (13): MAP2K2, IGF2, PSAP, TPM3, FH, CAT, HSPA9, PHGDH, CTSD, SRP19, GPX4, RPS23, GALNS

Column: CBIN-50-0-s001.xlsx-2G-Gene_Human_ortholog
Genes (71): LRRC59, PHGDH, PRMT1, MTA2, RPL13, GPX4, CES1, MAP2K2, CYB5A, CLIC6, MYO1C, CHMP5, SNRPF, SYNJ2, GALNS, HMGCS2, SERPINA1, DBNL, HNRNPL, CTSD, OLA1, ENOPH1, GRPEL1, SRP19, SARNP, PRPF19, CAT, RPL17, PPP1R2, PRRC1, LSM2, IFI30, ANXA5, CHORDC1, BASP1, SERPINA3, EHD3, PDHB, GPX2, A2M, HRG, IGF2, SNW1, HCFC1, ANK1, SIRT2, RAI14, TUBB6, HSPA9, EPPK1, TPM3, TXLNA, EIF1, OGDH, PSAP, FH, HAPLN1, ALDH7A1, GET3, IAH1, ANXA6, ARFGAP2, AHCY, MAP2, VAMP3, NUDCD3, PRPH, RPS23, RPL27, CIRBP, RPL4

Column: CBIN-50-0-s001.xlsx-2H-HUMAN; CBIN-50-0-s001.xlsx-2H-Unnamed_1
Genes (49): RPS23, HSPA9, SERPINA3, SRP19, HNRNPL, CIRBP, IGF2, PDHB, RPL17, GPX2, PRMT1, PRPF19, LSM2, RPL4, IFI30, BASP1, CTSD, RPL13, CAT, VAMP3, CYB5A, GET3, EIF1, GPX4, SERPINA1, SIRT2, OGDH, SNW1, GART, ALDH7A1, RPL27, AHCY, ANXA6, TUBB6, ANK1, FH, PHGDH, EIF4B, GRPEL1, SARNP, A2M, HRG, PSAP, ANXA5, SARS1, MAP2, OLA1, SNRPF, TPM3
